Source: Rummagene, which extracts columns of genes from supplementary tables. Genes are given as human symbols even where the study used another organism, and not in the table's order.

Genes (12): CSTB, GPX1, ARPC4, LAMTOR2, DEK, PPP1CA, POLR2E, FLOT2, GSTK1, IMP4, PITPNA, ARHGAP35
Column: bjc2014169a.pdf-2-Unnamed_1

Genes (35): TEX10, S100A13, SP100, SERPINB1, CFAP47, PLCB2, ISY1, ANO6, ALB, ABR, WDR18, AHCY, PACSIN2, STMN1, ORM1, RAB26, ARPC4, PHKG2, TMEM97, SH3BP1, LIG3, SNRNP200, PCMTD1, ARPC2, LRP1, F13A1, CAV1, PICALM, RPL19, FRMD4A, MAPKAPK2, ALDOA, GLS, VBP1, ENDOD1
Column: bjc2014169x4.xls-MITF_targets-Identified_MITF_targets
Caption: Click here for additional data file

Genes (63): PPP1R7, ZC3H11A, TGFBI, KRT9, AATF, NGDN, KRT1, EPN1, TRIM2, MLPH, FLOT2, SDC1, DNLZ, ACAP2, ARPC2, GAPDH, IMP4, NUDT2, PTPN1, ST3GAL4, TIMM10, RCC1, GNPTAB, DNAJC13, MYO9B, KPNA3, PEPD, CLTA, PC, DTYMK, ARPC4, ATP6V1E1, THEM4, FTL, PPP4R3A, PRDX4, LIG3, CHCHD3, TM9SF4, EIF3B, PLP2, NT5DC3, GNG12, CSTB, ANXA11, WDR36, GNB1, GSTK1, GANAB, HINT2, ARHGAP45, OSBPL1A, LZTFL1, RPL28, MAPK1, DUSP23, FKBP5, ACOT7, GPX1, GNA13, PRKCSH, ARPC3, AZGP1
Column: bjc2014169x4.xls-MITF_targets-Unnamed_1
Caption: Click here for additional data file

Paper: PMC4021518
